Paper: PMC12024126
Gene lists read by software from the paper's tables and supplementary files (Rummagene). Names were converted to human gene symbols, whatever the organism studied; row order is not kept.

Column: animals-15-01147.nxml-Table_1-Gene
Genes (7): SOD1, GAPDH, CASP3, CAT, GPX4, ATF6, POU5F1
